Paper: PMC13631533
Gene lists read by software from the paper's tables and supplementary files (Rummagene). Names were converted to human gene symbols, whatever the organism studied; row order is not kept.

Column: mmc2.xlsx-Supplementary_Table_5-Unnamed_9
Genes (56): MVK BLVRA THSD7A PIGL C12orf42 MTMR3 CXADR HMGA2 CDKN2C CDK8 BIN3 CREB5 SCD RHOT1 CASZ1 IPO8 MYO18A ITIH5 NECTIN2 SLC24A3 PLB1 EPS8L3 RALY PLCE1 NPLOC4 DCPS BET1L NTN1 MYH15 RPS6KC1 THOC7 ZBTB7C TSC22D2 TENT5C RARB BMP3 FKTN COQ8A ARHGAP21 GPATCH1 DPT CUL3 BMP4 EFNA1 CEP85L OR12D2 KYNU SEMA4D ADGRL2 TRIB2 MAF ZNF800 RBFOX1 WWP2 JAG1 NT5DC2

Column: mmc2.xlsx-Supplementary_Table_6-Unnamed_9
Genes (5): TSC22D2 MYH15 OR12D2 CEP85L ARHGAP21

Column: mmc2.xlsx-Supplementary_Table_9-Supplementary_Table_9_Cis-eQTL_based_Mendelian_randomisation_results_for_GWAS-mapped_gene_expression_and_senile_cataract_risk_in_European_ancestry
Genes (16): NT5DC2 MRPL21 SLC24A3 DHX8 PIGL NQO1 ABCC2 MTMR3 SIRT3 EFNA1 MMAB DCPS TSC22D2 PDE6G THOC7 EIF2S2

Column: mmc2.xlsx-Supplementary_Table_11-Supplementary_Table_11_Cis-eQTL_based_Mendelian_randomisation_results_for_GWAS-mapped_gene_expression_and_cataract_risk_in_East_Asian_ancestry
Genes (6): LPIN3 CDKAL1 TOP1 KYNU ZHX3 PIP5KL1

Column: mmc2.xlsx-Supplementary_Table_25-Unnamed_11
Genes (12): HTRA1 IRAK1BP1 DLG2 KCNQ5 EFEMP1 BMP3 TCF7L2 RBFOX1 RALY BMP4 PRSS56 PZP

Column: mmc2.xlsx-Supplementary_Table_26-Unnamed_11
Genes (7): TCF7L2 RALY AOC1 NUFIP2 WSCD2 BIN3 KRTCAP2

Column: mmc2.xlsx-Supplementary_Table_29-Unnamed_11
Genes (7): PTPN11 ALDH2 CDC123 CDKAL1 PAX4 ACAD10 DGKD
